Paper: PMC13746094
Source: Rummagene, which extracts columns of genes from supplementary tables. Genes are given as human symbols even where the study used another organism, and not in the table's order.

Column: v1.xml-TABLE_1-Mediator
Genes (24): ACAA1 ALPI ANGPTL2 ANXA10 ANXA4 BRAP BRK1 CLEC3B DTD1 FGF2 FUOM HTRA2 IL6ST LGALS1 MECR MIF OGA OLR1 PDIA4 PLCB2 RARRES1 RARRES2 SRP14 TMED8

Column: JCMM-30-e71424-s001.xlsx-S7_protein-BC-Unnamed_1
Genes (2319): A1BG AAMDC AARSD1 ABHD14B ABL1 ABO ABRAXAS2 ACAA1 ACADM ACADSB ACAN ACE ACE2 ACHE ACOT13 ACOX1 ACP1 ACP5 ACP6 ACRBP ACRV1 ACSL1 ACTA2 ACTN2 ACVRL1 ACY1 ACY3 ACYP1 ADA ADA2 ADAM12 ADAM15 ADAM22 ADAM23 ADAM8 ADAM9 ADAMTS1 ADAMTS13 ADAMTS15 ADAMTS16 ADAMTS4 ADAMTS8 ADAMTSL2 ADAMTSL4 ADAMTSL5 ADCYAP1R1 ADD1 ADGRB3 ADGRD1 ADGRE1 ADGRE2 ADGRE5 ADGRF5 ADGRG1 ADGRG2 ADGRV1 ADH1B ADH4 ADIPOQ ADM AFAP1 AFM AFP AGER AGR2 AGR3 AGRN AGRP AGT AGXT AHCY AHNAK AHNAK2 AHSA1 AHSG AHSP AIF1 AIF1L AIFM1 AK1 AKAP12 AKR1B1 AKR1C4 AKR7L AKT3 ALCAM ALDH1A1 ALDH2 ALDH3A1 ALDH5A1 ALMS1 ALPI ALPP AMBN AMBP AMFR AMIGO1 AMIGO2 AMN AMOT AMOTL2 AMPD3 AMY1A AMY2A AMY2B ANG ANGPT1 ANGPT2 ANGPTL1 ANGPTL2 ANGPTL3 ANGPTL4 ANGPTL7 ANK2 ANKMY2 ANKRD54 ANPEP ANXA1 ANXA10 ANXA11 ANXA2 ANXA3 ANXA4 ANXA5 AOC1 AOC3 AP1G2 AP3B1 APBB1IP APCS APEX1 APLP1 APOA1 APOA2 APOA4 APOBR APOC1 APOD APOE APOF APOH APOL1 APOM APP APRT ARB2A AREG ARF6 ARFIP1 ARG1 ARG2 ARHGAP1 ARHGAP25 ARHGAP45 ARHGAP5 ARHGEF1 ARHGEF10 ARHGEF5 ARID3A ARL2BP ARNT ARSA ARSB ART3 ART5 ARTN ASAH1 ASAH2 ASGR1 ASGR2 ASPN ASPSCR1 ASRGL1 ASS1 ATF2 ATG4A ATOX1 ATP5IF1 ATP6V1F ATP6V1G2 ATRAID ATRN ATXN10 ATXN2 ATXN2L ATXN3 AXIN1 AXL AZI2 AZU1 B2M B3GNT7 B4GALT1 B4GAT1 BACC1 BACH1 BAG3 BAG4 BAIAP2 BAMBI BANK1 BCAM BCAN BCAT1 BCHE BCL2 BCL2L11 BCL2L15 BCR BDNF BECN1 BGLAP BGN BID BLMH BLNK BLVRB BMP10 BMP4 BMP6 BMPER BNIP3L BOC BOLA1 BOLA2 BPIFA2 BPIFB1 BPIFB2 BRAP BRDT BRK1 BRSK2 BSG BST1 BST2 BTC BTD BTN1A1 BTN2A1 BTN3A2 C19orf12 C1QA C1QBP C1QL2 C1QTNF1 C1QTNF5 C1QTNF6 C1QTNF9 C1R C1RL C1S C1orf116 C1orf56 C2 C2CD2L C2orf69 C3 C4BPB C5 C6orf58 C7 C8B C9 C9orf40 CA1 CA11 CA12 CA13 CA14 CA2 CA3 CA4 CA5A CA6 CA9 CABP2 CACNB1 CACNB3 CADPS CALB1 CALCA CALCB CALCOCO2 CAMKK1 CANT1 CAPG CAPN3 CAPS CARHSP1 CASP1 CASP10 CASP3 CASP4 CASP7 CASP9 CASQ2 CAT CBLIF CBLN1 CBLN4 CBS CC2D1A CCDC50 CCDC80 CCER2 CCL11 CCL13 CCL14 CCL15 CCL16 CCL17 CCL18 CCL19 CCL2 CCL20 CCL21 CCL22 CCL23 CCL24 CCL25 CCL26 CCL27 CCL28 CCL3 CCL4 CCL5 CCL7 CCL8 CCN1 CCN2 CCN3 CCN4 CCN5 CCS CD101 CD109 CD14 CD160 CD163 CD164 CD164L2 CD177 CD1C CD200 CD200R1 CD207 CD209 CD22 CD226 CD244 CD248 CD27 CD274 CD276 CD28 CD2AP CD300A CD300C CD300E CD300LF CD300LG CD302 CD33 CD34 CD36 CD38 CD4 CD40 CD40LG CD46 CD48 CD5 CD55 CD58 CD59 CD5L CD6 CD63 CD7 CD70 CD72 CD74 CD79B CD80 CD82 CD83 CD84 CD86 CD8A CD93 CD99 CD99L2 CDA CDAN1 CDC26 CDC27 CDCP1 CDH1 CDH15 CDH17 CDH2 CDH23 CDH3 CDH5 CDH6 CDHR1 CDHR2 CDHR5 CDK1 CDK5RAP3 CDKN1A CDNF CDON CDSN CEACAM1 CEACAM16 CEACAM19 CEACAM20 CEACAM21 CEACAM5 CEACAM6 CEACAM8 CEBPB CELA2A CELA3A CELSR2 CEMIP2 CENPF CEP112 CEP152 CEP170 CEP20 CEP43 CEP85 CERT1 CES1 CES2 CES3 CETN2 CETN3 CFB CFC1 CFD CFH CFHR2 CFHR4 CFHR5 CFI CFP CGA CGB3 CGREF1 CHAC2 CHAD CHCHD10 CHCHD6 CHEK2 CHGA CHGB CHI3L1 CHIT1 CHL1 CHLSN CHMP1A CHMP6 CHRDL1 CHRDL2 CHRM1 CIAPIN1 CILP CIT CKAP4 CKB CKMT1A CLC CLEC10A CLEC11A CLEC12A CLEC14A CLEC1A CLEC1B CLEC3B CLEC4A CLEC4C CLEC4D CLEC4G CLEC4M CLEC5A CLEC6A CLEC7A CLGN CLIC5 CLIP2 CLMP CLNS1A CLPP CLPS CLSPN CLSTN2 CLSTN3 CLTA CLU CLUL1 CMC1 CNDP1 CNP CNPY4 CNTN1 CNTN2 CNTN3 CNTN4 CNTN5 CNTNAP2 CNTNAP4 COCH COL15A1 COL18A1 COL1A1 COL24A1 COL28A1 COL2A1 COL3A1 COL4A1 COL5A1 COL6A3 COL9A1 COL9A2 COLEC12 COMMD1 COMP COMT COQ7 CORO1A COX5B COX6B1 CPA1 CPA2 CPA4 CPB1 CPB2 CPE CPM CPOX CPPED1 CPQ CPTP CPVL CPXM1 CPXM2 CR1 CR2 CRACR2A CREG1 CRELD1 CRELD2 CRH CRHBP CRIM1 CRIP2 CRISP2 CRISP3 CRLF1 CRNN CRTAC1 CRTAM CRTAP CRX CRYBB1 CRYBB2 CRYGD CRYM CRYZL1 CSF1 CSF1R CSF2 CSF2RA CSF2RB CSF3 CSF3R CSH1 CSNK1D CSNK2A1 CSPG4 CSPG5 CSRP3 CST1 CST3 CST5 CST6 CST7 CSTB CTBS CTF1 CTHRC1 CTRB1 CTRC CTRL CTSB CTSC CTSD CTSE CTSF CTSH CTSL CTSO CTSS CTSV CTSZ CUZD1 CWC15 CX3CL1 CXADR CXCL1 CXCL10 CXCL11 CXCL12 CXCL13 CXCL14 CXCL16 CXCL17 CXCL3 CXCL5 CXCL6 CXCL8 CXCL9 CYB5R2 CYTL1 DAAM1 DAG1 DAND5 DAPK2 DAPP1 DARS1 DBH DBI DBN1 DBNL DCBLD2 DCC DCTD DCTN1 DCTN6 DCTPP1 DCXR DDAH1 DDC DDHD2 DDI2 DDR1 DDT DDX53 DECR1 DEFA1 DEFB104A DEFB116 DEFB118 DEFB4A DENR DFFA DGCR6 DGKA DGKZ DHRS4L2 DIPK1C DIPK2B DKK1 DKK3 DKK4 DKKL1 DLG4 DLK1 DLL1 DMP1 DNAJA4 DNAJB1 DNAJB14 DNAJB2 DNAJB6 DNAJB8 DNAJC21 DNAJC6 DNAJC9 DNER DNM1 DNM3 DNMBP DNPEP DNPH1 DOC2B DOCK9 DOK2 DPEP1 DPEP2 DPP10 DPP4 DPP6 DPP7 DPT DPY30 DRAXIN DRC8 DRG2 DSC2 DSCAM DSG2 DSG3 DSG4 DTD1 DTNB DTX2 DTX3 DTYMK DUOX2 DUSP29 DUSP3 DUT DXO DYNC1H1 DYNLT1 DYNLT3 EBAG9 EBI3 ECE1 ECHDC3 ECHS1 ECI2 ECM1 EDA2R EDAR EDDM3B EDF1 EDIL3 EDN1 EDNRB EEF1D EFCAB14 EFEMP1 EFHD1 EFNA1 EFNA4 EFNB2 EGF EGFL7 EGFLAM EGFR EGLN1 EHBP1 EHD3 EIF1AX EIF2AK2 EIF2AK3 EIF2S2 EIF4G3 EIF5 ELN ELOA ENAH ENDOU ENG ENO1 ENO2 ENO3 ENPEP ENPP2 ENPP5 ENPP6 ENPP7 ENSA ENTPD2 ENTPD5 ENTPD6 ENTR1 EPCAM EPGN EPHA1 EPHA2 EPHA4 EPHB4 EPHB6 EPHX2 EPO EPPK1 EPS8L2 ERBB2 ERBB3 ERBB4 ERC2 ERCC1 EREG ERI1 ERMAP ERN1 ERP44 ESAM ESM1 ESYT2 EVI5 EXOSC10 EXTL1 EZR F10 F11 F11R F12 F13B F2 F2R F3 F7 F9 FABP1 FABP2 FABP3 FABP4 FABP6 FABP9 FADD FAM13A FAM171A2 FAM171B FAM20A FAM3B FAM3C FAM3D FAP FARSA FAS FASLG FBLN2 FBN2 FBP1 FCAMR FCAR FCER1A FCER2 FCGR2A FCGR2B FCGR3B FCN1 FCN2 FCRL1 FCRL2 FCRL3 FCRL5 FCRL6 FCRLB FDX1 FES FETUB FGA FGF19 FGF2 FGF21 FGF23 FGF5 FGF9 FGFBP1 FGFBP2 FGFBP3 FGFR2 FGFR4 FGL1 FGR FH FHIT FIS1 FKBP14 FKBP1B FKBP5 FKBP7 FLRT2 FLT1 FLT3 FLT3LG FLT4 FN1 FNDC1 FNTA FOLH1 FOLR1 FOLR2 FOLR3 FOXJ3 FOXO1 FOXO3 FRZB FSHB FST FSTL1 FSTL3 FTCD FUCA1 FUOM FURIN FUS FUT1 FUT3 FUT8 FXN FXYD5 FZD8 GABARAP GADD45GIP1 GAL GALNT10 GALNT2 GALNT3 GALNT5 GALNT7 GART GAS2 GAS6 GASK1A GAST GATD3 GBP1 GBP2 GBP4 GBP6 GC GCG GCHFR GCLM GCNT1 GDF15 GDF2 GDNF GET3 GFAP GFER GFRA1 GFRA2 GFRA3 GFRAL GGA1 GGACT GGCT GGH GGT1 GGT5 GH2 GHR GHRL GIMAP7 GIMAP8 GIP GIPC2 GIPC3 GKN1 GLA GLB1 GLO1 GLP1R GLRX GLRX5 GM2A GMFG GMPR GMPR2 GNAS GNLY GNPDA1 GNPDA2 GOLGA3 GOLM2 GORASP2 GOT1 GP1BA GP1BB GP2 GP5 GP6 GPA33 GPC1 GPC5 GPHA2 GPI GPIHBP1 GPKOW GPNMB GPR101 GPR158 GPR15LG GPR37 GPRC5C GRAP2 GRHPR GRIK2 GRK5 GRN GRP GRPEL1 GRSF1 GSAP GSN GSR GSTA1 GSTA3 GSTM4 GSTP1 GSTT2B GTF2IRD1 GUCA2A GUCY2C GUSB GYS1 GZMA GZMB GZMH H2AP HADH HAGH HAO1 HAVCR1 HAVCR2 HBEGF HBQ1 HBZ HCLS1 HDDC2 HDGF HEG1 HEPACAM2 HEPH HEXIM1 HGF HGFAC HIP1 HJV HLA-A HLA-DRA HLA-E HMBS HMCN2 HMGCS1 HMOX1 HMOX2 HNMT HPCAL1 HPGDS HPSE HRC HRG HS1BP3 HS3ST3B1 HS6ST1 HS6ST2 HSBP1 HSD11B1 HSD17B14 HSDL2 HSPA1A HSPA2 HSPB1 HSPB6 HSPG2 HTRA2 HYAL1 HYOU1 ICA1 ICAM1 ICAM2 ICAM3 ICAM4 ICAM5 ICOSLG ID4 IDI2 IDO1 IDS IDUA IFI30 IFIT1 IFIT3 IFNAR1 IFNG IFNGR1 IFNGR2 IFNL1 IFNLR1 IFNW1 IFT20 IGBP1 IGDCC3 IGDCC4 IGF1R IGF2R IGFBP1 IGFBP2 IGFBP3 IGFBP4 IGFBP6 IGFBP7 IGFBPL1 IGHMBP2 IGSF21 IGSF3 IGSF8 IGSF9 IKZF2 IL10 IL10RA IL10RB IL11 IL12A IL12B IL12RB1 IL12RB2 IL13 IL13RA1 IL13RA2 IL15 IL15RA IL16 IL17A IL17C IL17D IL17F IL17RA IL17RB IL18 IL18BP IL18R1 IL18RAP IL19 IL1R1 IL1R2 IL1RAP IL1RN IL20RA IL22 IL22RA1 IL2RA IL2RB IL2RG IL31 IL31RA IL32 IL33R IL34 IL36A IL36G IL36R IL3RA IL4R IL5RA IL6 IL6R IL6ST IL7 IL7R ILKAP IMMT IMPA1 IMPACT ING1 INHBB INHBC INPP5D INPP5J INSL3 INSL4 INSL5 INSR IPCEF1 IQGAP2 IRAG2 ISLR2 ISM1 ISM2 IST1 ITGA11 ITGA2 ITGA5 ITGA6 ITGAL ITGAM ITGAV ITGB1 ITGB1BP1 ITGB1BP2 ITGB2 ITGB5 ITGB6 ITGB7 ITGBL1 ITIH1 ITIH3 ITIH4 ITIH5 ITM2A ITPA ITPR1 ITPRIP JAM2 JAM3 JCHAIN JPT2 KAZALD1 KCNIP4 KCTD5 KDM3A KDR KEL KHK KIAA0319 KIF1C KIF22 KIFBP KIR2DL2 KIR2DL3 KIR2DS4 KIR3DL1 KIR3DL2 KIRREL2 KIT KITLG KLB KLF4 KLHL41 KLK1 KLK10 KLK11 KLK12 KLK13 KLK14 KLK15 KLK4 KLK6 KLK7 KLK8 KLKB1 KLRB1 KLRD1 KLRF1 KLRK1 KRT18 KRT19 KRT5 KYAT1 KYNU L1CAM L3HYPDH LACRT LACTB2 LAG3 LAIR1 LAIR2 LAMA4 LAMB1 LAMP1 LAMP2 LAMP3 LAT LAT2 LATS1 LAYN LBP LCAT LCN15 LCN2 LCP1 LDLR LDLRAP1 LECT2 LEFTY2 LEP LEPR LETM1 LGALS1 LGALS3 LGALS3BP LGALS4 LGALS7 LGALS8 LGALS9 LGMN LHB LHPP LIFR LILRA2 LILRA3 LILRA4 LILRA5 LILRA6 LILRB1 LILRB2 LILRB4 LILRB5 LIPF LMNB1 LMNB2 LMOD1 LONP1 LPA LPCAT2 LPL LPO LRCH4 LRFN2 LRG1 LRIG1 LRIG3 LRP1 LRP11 LRPAP1 LRRC25 LRRC37A2 LRRC38 LRRC59 LRRFIP1 LRRN1 LRTM2 LSM8 LSP1 LTA LTB LTBP2 LTBP3 LTBR LUZP2 LXN LY6D LY75 LY9 LY96 LYAR LYN LYPD3 LYPD8 LYSMD3 LYVE1 LYZL2 LZTFL1 M6PR MAD1L1 MAEA MAMDC2 MAMDC4 MAN1A2 MAN2B2 MANEAL MANF MANSC1 MANSC4 MAP1LC3B2 MAP2 MAP2K1 MAP2K6 MAP4K5 MAPK13 MAPK9 MAPKAPK2 MAPRE3 MARCO MARS1 MASP1 MATN2 MATN3 MAX MB MBL2 MCAM MCEE MCEMP1 MCFD2 MDGA1 MDH1 MDK MECR MEGF10 MEGF11 MEGF9 MELTF MEP1A MEP1B MEPE MERTK MESD MET METAP1 METAP1D METAP2 MFAP3L MFAP4 MFAP5 MFGE8 MGLL MGMT MIA MICALL2 MICB MIF MILR1 MINDY1 MINK1 MITD1 MLN MME MMP1 MMP10 MMP12 MMP13 MMP15 MMP3 MMP7 MMP8 MMP9 MMUT MNDA MOCS2 MOG MPHOSPH8 MPI MPO MPRIP MRC1 MRI1 MRPL58 MSLN MSMB MSR1 MSRA MST1 MSTN MTHFD2 MTHFSD MTIF3 MTR MTSS1 MTSS2 MTUS1 MUC13 MUC16 MUC2 MXRA8 MYBPC1 MYBPC2 MYDGF MYH9 MYL11 MYL3 MYL6B MYO9B MYOC MYOM2 MYOM3 MZB1 MZT1 NAA10 NAA80 NAAA NADK NAGA NAGK NAGPA NAP1L4 NAPRT NARS1 NBL1 NBN NCAM1 NCAM2 NCAN NCF2 NCR1 NCR3LG1 NCS1 NDST1 NDUFA5 NDUFB7 NECTIN1 NECTIN2 NECTIN4 NEDD4L NEFL NELL1 NELL2 NENF NEO1 NEXN NFASC NFAT5 NFATC1 NFATC3 NFKB1 NFKBIE NFU1 NFYA NGRN NHERF2 NHLRC3 NID1 NID2 NINJ1 NIT1 NIT2 NME3 NMI NMNAT1 NMT1 NOMO1 NOS1 NOS2 NOS3 NOTCH1 NOTCH2 NOTCH3 NPC2 NPDC1 NPHS1 NPHS2 NPL NPPB NPPC NPTX1 NPTX2 NPTXR NPY NRCAM NRGN NRP1 NRP2 NRTN NSFL1C NT5C NT5C1A NT5C3A NT5E NTF3 NTF4 NTRK2 NTRK3 NUB1 NUBP1 NUCB2 NUDT16 NUDT2 NUDT5 NUMB NXPE4 NXPH3 OBP2B OCLN ODAM OGA OGFR OGN OGT OLFM4 OLR1 OMD OMG OMP OPLAH OPTC ORM1 OSCAR OSM OSMR OSTN OTOA OXCT1 OXT P4HB PACS2 PADI2 PADI4 PAEP PAFAH1B3 PAFAH2 PAG1 PAGR1 PALM PALM2AKAP2 PAM PAMR1 PAPPA PARD3 PARP1 PAXX PBK PBLD PBXIP1 PCARE PCBD1 PCDH1 PCDH12 PCDH17 PCDH7 PCDH9 PCDHB15 PCOLCE PCSK7 PCSK9 PDCD1 PDCD1LG2 PDCD5 PDCD6 PDE5A PDGFA PDGFB PDGFC PDGFRA PDGFRB PDIA3 PDIA4 PDIA5 PDLIM7 PDZD2 PDZK1 PEAR1 PEBP1 PECAM1 PECR PENK PEPD PER3 PF4 PFDN6 PFKFB2 PGA4 PGF PGLYRP1 PGLYRP2 PGLYRP4 PGR PHACTR2 PHLDB1 PHOSPHO1 PHYKPL PI16 PI3 PIBF1 PIGR PIK3AP1 PIK3IP1 PIKFYVE PILRA PILRB PINLYP PITHD1 PKD1 PKD2 PKLR PKN3 PLA2G10 PLA2G15 PLA2G1B PLA2G2A PLA2G4A PLA2G7 PLAT PLAU PLAUR PLB1 PLCB2 PLEKHO1 PLG PLIN1 PLIN3 PLPBP PLSCR3 PLTP PLXDC1 PLXDC2 PLXNA4 PLXNB2 PLXNB3 PM20D1 PMM2 PMS1 PMVK PNLIP PNLIPRP1 PNLIPRP2 PNMA1 PNPT1 PODXL PODXL2 POF1B POLR2F POMC PON1 PON2 PON3 POSTN PPBP PPCDC PPIE PPL PPM1F PPME1 PPP1R12A PPP1R14A PPP1R14D PPP1R2 PPP2R5A PPP3R1 PPY PRAP1 PRCP PRDX1 PRDX2 PRDX3 PRDX5 PRDX6 PREB PRELP PRG2 PRG3 PRKAB1 PRKAR1A PRKAR2A PRKD2 PRKG1 PRKRA PRL PRND PROC PROCR PROK1 PROS1 PRR4 PRRT3 PRSS2 PRSS22 PRSS27 PRSS53 PRSS8 PRTFDC1 PRTG PRTN3 PRUNE2 PSAP PSAPL1 PSCA PSG1 PSME1 PSME2 PSMG3 PSMG4 PSPN PSRC1 PSTPIP2 PTGDS PTGES2 PTGR1 PTH PTH1R PTK7 PTN PTP4A3 PTPRB PTPRC PTPRF PTPRH PTPRK PTPRM PTPRN2 PTPRR PTPRS PTPRZ1 PTS PTX3 PVALB PVR PXDNL PXN PYDC1 PYY PZP QDPR QPCT QSOX1 RAB11FIP3 RAB2B RAB37 RAB44 RAB6A RABEP1 RABEPK RABGAP1L RANBP1 RAP1A RAPGEF2 RARRES1 RARRES2 RASSF2 RBFOX3 RBKS RBM17 RBP1 RBP2 RBP5 RBP7 RBPMS2 RCC1 RCOR1 RECK REEP4 REG1A REG1B REG3A REG3G REG4 RELB RELT REN RET RETN RGMA RGMB RGS8 RIDA RIGI RILP RIPK4 RLN2 RNASE1 RNASE10 RNASE3 RNASE4 RNASE6 RNASEH2A RNASET2 RNF149 RNF43 RNF5 ROBO1 ROBO2 ROBO4 ROR1 RP2 RPA2 RPE RPL14 RPS10 RRM2 RRM2B RRP15 RSPO1 RSPO3 RTBDN RTN4IP1 RTN4R RUVBL1 RWDD1 RYR1 S100A11 S100A12 S100A13 S100A14 S100A16 S100A3 S100A4 S100G S100P SAA4 SAMD9L SAP18 SAT2 SBSN SCAMP3 SCARA5 SCARB1 SCARB2 SCARF1 SCARF2 SCG2 SCG3 SCGB1A1 SCGB3A1 SCGB3A2 SCGN SCIN SCLY SCN3A SCN4B SCP2 SCPEP1 SCRG1 SCRIB SCRN1 SCT SDC1 SDC4 SDCCAG8 SDHB SDK2 SEC31A SELE SELENOP SELL SELP SELPLG SEMA3F SEMA3G SEMA4C SEMA4D SEMA6C SEMA7A SEPTIN3 SEPTIN8 SEPTIN9 SERPINA11 SERPINA12 SERPINA3 SERPINA4 SERPINA5 SERPINA6 SERPINA7 SERPINA9 SERPINB1 SERPINB5 SERPINB6 SERPINB8 SERPINB9 SERPINC1 SERPIND1 SERPINE1 SERPINE2 SERPINF1 SERPINF2 SERPING1 SERPINH1 SERPINI1 SERPINI2 SESTD1 SETMAR SEZ6 SEZ6L SEZ6L2 SF3B4 SFRP1 SFRP4 SFTPA1 SFTPA2 SFTPD SGSH SH2D1A SH3BP1 SH3GLB2 SHBG SHC1 SHD SHH SHISA5 SHMT1 SHPK SIAE SIGLEC1 SIGLEC10 SIGLEC5 SIGLEC6 SIGLEC7 SIGLEC8 SIGLEC9 SIL1 SIRPA SIRPB1 SIRT2 SIT1 SKAP1 SLA2 SLAMF1 SLAMF6 SLAMF7 SLAMF8 SLC16A1 SLC27A4 SLC28A1 SLC34A3 SLC39A14 SLC39A5 SLC44A4 SLC4A1 SLC51B SLIRP SLIT2 SLITRK1 SLITRK2 SLITRK6 SLMAP SLURP1 SMAD1 SMAD2 SMAD3 SMAD5 SMARCA2 SMNDC1 SMOC1 SMOC2 SMPD1 SMPD3 SMPDL3A SMPDL3B SMS SMTN SNAP25 SNAP29 SNAPIN SNCA SNCG SNED1 SNRPB2 SNX15 SNX18 SNX2 SNX5 SNX9 SOD1 SOD2 SOD3 SORBS1 SORCS2 SORD SORT1 SOST SOX2 SPAG1 SPARC SPARCL1 SPART SPESP1 SPINK1 SPINK2 SPINK4 SPINK5 SPINK6 SPINK8 SPINT1 SPINT2 SPOCK1 SPON1 SPON2 SPP1 SPRED2 SPRR3 SPRY2 SPTLC1 SRP14 SRPX SSB SSC4D SSC5D SSNA1 ST13 ST3GAL1 ST6GAL1 STAB2 STAMBP STAU1 STC1 STC2 STIP1 STK4 STX16 STX3 STX4 STX7 STX8 STXBP1 SUGP1 SULT1A1 SULT2A1 SUMF2 SUOX SUSD1 SUSD2 SUSD4 SUSD5 SV2A SWAP70 SYT1 SYTL4 TAB2 TACC3 TACSTD2 TAFA5 TAGLN3 TALDO1 TANK TBC1D17 TBC1D23 TBC1D5 TBCA TBCB TBCC TBL1X TCL1A TCN1 TCN2 TCOF1 TCP11 TCTN3 TDP1 TDRKH TEF TEK TET2 TEX101 TF TFF1 TFF2 TFF3 TFPI TFPI2 TFRC TG TGFA TGFB1 TGFB2 TGFBI TGFBR1 TGFBR2 TGFBR3 TGM2 TGOLN2 THAP12 THBD THBS2 THBS4 THOP1 THPO THSD1 THTPA THY1 TIE1 TIGAR TIGIT TIMD4 TIMM10 TIMP1 TIMP2 TIMP3 TIMP4 TINAGL1 TIPE2 TJAP1 TK1 TLR1 TLR3 TLR4 TMED8 TMEM106A TMEM132A TMEM25 TMPRSS11D TMPRSS15 TMPRSS5 TMSB10 TNC TNFAIP2 TNFAIP8 TNFRSF10A TNFRSF10B TNFRSF10C TNFRSF11A TNFRSF11B TNFRSF12A TNFRSF13B TNFRSF13C TNFRSF14 TNFRSF17 TNFRSF19 TNFRSF1A TNFRSF1B TNFRSF21 TNFRSF4 TNFRSF6B TNFRSF8 TNFRSF9 TNFSF10 TNFSF11 TNFSF12 TNFSF13 TNFSF13B TNFSF14 TNFSF8 TNIP1 TNN TNR TNXB TOMM20 TOP1 TOP2B TOR1AIP1 TP53 TP53BP1 TP53I3 TP53INP1 TPBGL TPK1 TPM3 TPMT TPP1 TPPP3 TPSAB1 TPSD1 TPT1 TRAF2 TRAF3 TRDMT1 TREH TREM2 TREML1 TREML2 TRIAP1 TRIM21 TRIM24 TRIM25 TRIM40 TRIM5 TRIM58 TSC1 TSC22D1 TSHB TSPAN1 TSPAN15 TSPAN8 TSPYL1 TST TTF2 TTN TTR TXN TXNDC15 TXNDC5 TXNDC9 TXNL1 TYMP TYRO3 TYRP1 UBAC1 UBE2L6 UBE2Z UBXN1 UGDH ULBP2 UMOD UNC5D UNC79 UPB1 UROD UROS USO1 USP28 USP47 USP8 UXS1 VAMP5 VAMP8 VASH1 VASN VAT1 VAV3 VCAM1 VCAN VCPKMT VEGFA VEGFB VEGFC VEGFD VGF VIT VMO1 VNN1 VNN2 VPS28 VPS4B VPS53 VSIG10 VSIG10L VSIG2 VSIG4 VSIR VSNL1 VSTM1 VSTM2L VTA1 VTCN1 VTI1A VWA1 VWC2 VWC2L VWF WARS1 WAS WASF1 WASF3 WASHC3 WASL WFDC1 WFDC12 WFDC2 WFIKKN1 WFIKKN2 WIF1 WNT9A WWP2 XCL1 XPNPEP2 XRCC4 YAP1 YARS1 YES1 YJU2 YOD1 ZBP1 ZBTB16 ZBTB17 ZFYVE19 ZHX2 ZNF830 ZNRD2 ZNRF4 ZP3 ZPR1
